Paper: PMC9289523
Gene lists read by software from the paper's tables and supplementary files (Rummagene). Names were converted to human gene symbols, whatever the organism studied; row order is not kept.

Column: Table_1.xlsx-Supplementary_Table2-Unnamed_1
Caption: comparing responders with non-responders, 154 ITR-lncRNAs (including 44 novel lncRNAs, Supplementary Figures 2A–C and **Supplementary Table 1**)  Click here for additional data file
Genes (248): CD52, PTPN22, IFNGR2, PRSS27, KCNJ6, PDE6G, B2M, KMO, CD244, MGAT1, UGDH, SLC15A1, ARHGAP40, IFNGR1, LGI3, CDA, CCL3, CRTAM, CLEC4D, LRP2, STAT4, SRGN, GJB6, RIMBP2, LAT2, TMIGD3, C5orf58, IFNG, RGS10, KCNK10, ACSL1, ADAM8, CD48, MICB, CD8A, HOXC4, KLRC1, MARCHF1, CLEC12A, PHB2, IL27, UPP1, KRT14, PON3, CD69, SBK1, GPR34, GIMAP2, HAVCR2, PILRA, NAV2, UGT8, BTN3A1, PLD5, FPR2, CCL4L2, TLR1, SLC6A11, CSF2RA, CTSC, IL33R, CALHM6, HLA-DQA1, PENK, ARHGAP15, IFI30, HCST, C9orf72, CTNNA2, SBSN, SBSPON, TNFSF13B, LY96, GABRR1, IPCEF1, SLC39A2, PLAUR, CD300LF, SLC2A3, MS4A4A, IL4I1, ZBP1, CYP2C19, HOXD1, GOLGA7B, CD68, RAB20, KRT6C, GLRX, PIEZO2, KRT6B, CD86, CST7, ALOX5, RETN, FCGR3A, ORC6, RHCG, GGTLC3, NKG7, RIMS2, CCR3, ADCY1, AHNAK2, RGS1, LILRA4, CCL8, NINJ1, ASTN1, RNASE2, SLC24A2, CD2, PDZD2, IGSF6, KRT75, UNC13A, SLAMF7, LAG3, PLEK, ATP6V0D2, HOXC8, GRIA4, MSR1, SIGLEC14, ADGRF5, CD8B, TSPAN12, FCGR2B, ZDHHC11B, AKR7A3, CASS4, SIRPB2, GPR84, CMTM2, CCL2, ANKRD13B, MCEMP1, PI15, GCA, S100A7, SLC26A5, FANCI, LCP2, THEMIS, FASLG, LHX9, C1QA, CCL7, OASL, NCF4, LRRTM2, KANK4, CREM, TNNT2, CNTNAP5, WAS, MATK, FPR3, PDE4B, IGSF9, ERBB4, CSMD3, CHRM1, PLIN2, SLC25A19, DIAPH3, SPP1, GALNT13, PIK3AP1, ANKRD36C, DSG4, IL21, FERMT1, CKM, CD53, GZMA, IRAK3, SPINK5, TFEC, DDX60L, FGL2, CCR1, GPC5, RAPGEFL1, FCER1G, HIF3A, ATP13A4, KCNB2, CEACAM3, CAPN14, ADAMDEC1, FPR1, MALRD1, MNDA, RAPGEF5, MYEF2, DAB1, NCF2, CXCL10, SLITRK2, APOA2, FSTL4, HSPA2, EVI2A, TMEM213, TMEFF2, KRT16, ABCD2, MS4A6A, APOBEC3G, EPSTI1, EFR3B, SECTM1, BBOX1, CLEC7A, KIF1A, SLC11A1, C19orf38, IGFBPL1, WNT11, GRIK3, PIK3C2G, C1QC, CLDN2, SYT14, ERMN, LAMA1, GPR183, CXCL8, BST1, SNX10, GLB1L3, EVPL, BCL2A1, RAET1L, PTPRO, ELAPOR2, SPDYE4, CCL4, S100A7A, CT45A5, E2F7, B3GALT5, IL17RB, GPR65, TLR4, CLEC5A, VNN2

Column: Table_1.xlsx-Supplementary_Table4-Unnamed_1
Caption: comparing responders with non-responders, 154 ITR-lncRNAs (including 44 novel lncRNAs, Supplementary Figures 2A–C and **Supplementary Table 1**)  Click here for additional data file
Genes (1260): SLFN14, KLRC3, ZNF787, CEBPG, TIMP2, THBS1, PPM1M, ATP5MK, SNX2, CIITA, CD74, GP1BA, EPSTI1, IFI30, ATOX1, PLEK, LAP3, IFNGR2, CLDN5, MRPL55, SP100, SLC25A30, GAB3, MCEMP1, GPSM3, CD48, HDAC4, VPS13A, ATP8B4, CCR3, IRF2, CREB5, OLIG1, CXCR2, TRIM52, RASGRP2, PIM2, PROK2, USP17L1, XAF1, NFKBID, LCP2, VSIG4, GBF1, GZMA, MEFV, IGSF6, PHC3, ADGRE3, IL13RA1, NUBP1, STAP1, ABHD15, TOPORS, TREML4, GADD45B, LITAF, CTSS, CASP5, MS4A14, CD3G, GPX1, MT-ATP8, PRDX3, DNAJC25-GNG10, DIXDC1, AKT1S1, KLF6, LAIR2, MYO1F, SASH3, ARHGAP18, GNLY, TRIM50, CD244, CCL3, FEZF2, GZMK, RNF213, GPR171, TNFSF12, ASAH1, LCLAT1, CBR1, CCDC141, IFITM3, COPS9, ADAMDEC1, SLAMF7, ANKRD22, CTSB, RB1, ZNF576, TIPE2, IL27, BORCS8, BID, CCL3L1, CSRNP1, MRC1, GAN, CCR6, SIRPG, CMTM6, ARID5A, BMP2K, SPDYE5, SOAT1, IFIT3, TXNDC2, IFT20, LIMD2, FCN1, LCK, ANKRD36C, CDYL2, MAST3, COLQ, CCL7, IRAK3, PARVG, OSCAR, GIMAP4, SH2B3, MAT2B, FZD4, MS4A4E, ARRB2, TLR7, TCN2, ISG20, ZNF652, FCGR3B, TMEM106A, CTSZ, PDRG1, ARPC4, F13A1, GIMAP1, CD5, TMEM140, RGCC, GON4L, PIK3AP1, SLC25A13, RNF38, IDO1, ARMCX2, PEX39, FKBP15, TRAF3IP3, CHST11, PDE4B, SMG1, CCR5, MBD5, CCR8, GBP5, EGR3, STX7, TRIR, CD38, ITGA4, UBE4A, SLC35A4, SPOPL, TMEM60, GRK3, OASL, ARRDC5, CASP10, PIK3R5, CXCR6, ZBTB41, ICAM3, CXCL10, CMKLR1, POU2AF1, PIGC, KDM4C, NINJ2, SAMSN1, TRIM22, SAMD9L, C2CD3, SPDYE4, CDA, UBN1, CAPG, BATF2, IL18RAP, TSR3, RICTOR, C1QB, SERPING1, RC3H1, HERC5, FAM167B, CLEC12A, NF1, DOCK10, OAF, ANKRD36, RRN3, GPR84, TATDN2, KMO, TP53INP1, FBXO36, PNP, ATP6V0B, ZNF780B, EEF2K, PTPN22, FBXO6, CEP120, CLEC10A, PTPRO, RUFY4, ARPC2, EMC3, CD180, SIGLEC8, MAGT1, GZMB, TPGS1, CCL4L2, ITGB2, NKG7, CD300A, FAM110D, JTB, EAF1, PRDX1, ASXL1, TMEM43, LSM10, PPP1R16B, PCED1B, ADGRG5, YY1AP1, HOOK1, LMO2, SENP7, ZNF98, CEPT1, MMP25, NRBF2, TRIM23, TM6SF1, P2RY13, SMIM20, FCRL5, IL4I1, HAUS3, SLC25A53, TNFRSF4, EZH1, MS4A6A, FAM151B, PMVK, HIGD2A, LAX1, LRRC25, CR1L, SMAP2, PLAAT4, TREM1, SEPTIN6, MT-CYB, WARS1, ACSM5, MYL6, IFIT1, CLEC4A, MYH9, CNGB1, TMIGD2, MAP4K1, C11orf21, CD53, EXOC6B, SRSF8, MMP19, PYHIN1, ZIM2, C11orf58, CCND2, GK, PLEKHO2, ZC3H12D, UBE2F, CD22, CEACAM8, ZEB2, GABARAPL2, ASXL2, PILRA, RNPC3, CD79A, LY9, NOMO3, TOB2, GIMAP7, SH3KBP1, C5AR1, CSF3R, IL18BP, NSF, CCR1, MARCKS, RRM2B, TIMM29, WDR37, RTP4, ABCD2, IL10RA, CD69, SPIB, PTPRC, CNPPD1, LILRB3, SCAI, P2RX1, LY86, GZMH, TLR1, SECTM1, FAS, TFEC, HNRNPH2, PLAUR, MPP1, STPG2, IL6, USF1, IRF1, RHAG, DUSP3, SLC26A11, CALHM6, TMIGD3, CD2, MTR, SACK1E, ARHGAP25, BTLA, TNFRSF1A, EMP3, GOLGA1, PLK3, NBPF10, BTN3A1, TAOK1, ATG7, GIMAP2, SFSWAP, PSMB9, ARMCX6, PLIN2, CD33, RAB33A, CCL5, STK35, ADA2, PHYKPL, SAMHD1, ZBP1, ARPC5, REEP5, SOD2, CYP27A1, C19orf38, CREBRF, RNF187, MIB1, PDE3A, ZNF736, CASS4, UBN2, CCL8, GNB4, MYCBP, GAB2, SELENOK, CD3E, RSAD2, ALKBH7, LRPAP1, STAT5B, PRDM15, CYTIP, MCOLN2, ZFAND2B, AFF1, FFAR3, GRB2, C17orf107, CTSW, PRPS1, SSTR2, CETP, NBPF19, KLRC1, ATP6V0D2, ENPP2, TIPE1, FAM78A, RPP25L, ABI3, H2BC18, TNFSF13B, RUBCNL, ARHGAP30, SLAMF8, ACP5, NPIPB4, SERF2, RIMBP3B, CD68, PDCL, OR51E1, MAN1A1, UBE2L6, C1orf162, CCR7, CARHSP1, C5orf58, SH3BGRL, PAQR8, CD96, RELT, CCR2, OLR1, RNASE2, JAK2, JCHAIN, SDCBP, CISD1, TRIO, NAXD, RAB42, NR4A3, YPEL5, BST1, HLA-DPA1, ZNF136, SMCO4, NXF3, FCRL6, SNX10, MGAT1, SLX1A, SNX29, MNDA, MED11, NLRC3, RNASEK, ST6GAL1, RGS18, SLC16A6, SMIM3, SLC10A7, CLEC7A, XYLT1, CDIP1, IL12RB1, RGPD5, CD37, CD7, NAGK, MAX, C1orf54, CD300LF, TLR10, APOBEC3D, UBALD1, RFLNB, EIF2B1, RAB20, APOBEC3A, PARP15, LYSMD2, TSPAN16, TNFAIP3, C1orf115, PTAR1, TSSK3, DOCK2, RBM33, LYZ, KLHL6, GNG12, DENND2D, IFIT2, GZMM, NBPF14, C3orf62, TBX21, TXK, MS4A4A, FGD3, ZNF624, SPOCK2, GLIPR1, XTBD1, MYO15A, C1QC, TAX1BP3, GPR4, PDCD1, TNFSF8, NPIPB11, DEPP1, RAB32, IL17RA, PNKP, TESPA1, VNN2, MIMS2, APOBEC3H, ALOX5, ARSB, FOXO1, NLRC4, GMIP, TYROBP, SPCS3, IGFBP4, MSR1, PLXNC1, LAPTM5, QSOX2, PLEKHM1, CYP1B1, CTRB2, C1QA, CTSC, GBP1, KLRK1, TMEM203, APBB1IP, EPPK1, IRAK2, CLEC5A, SLC23A2, DMTF1, PTPN7, NME8, FAM168B, RHD, SLITRK3, ETV7, RILP, H2BC13, MPO, HK1, FTL, PTCD1, ZMYND15, NBPF20, FCER1G, RASSF4, ZAP70, MEIKIN, GOLGA8K, CHCHD1, PMS1, FNBP1, PIP4K2A, ZNF683, CTU1, KLF12, PDE6B, PDPR, TNFRSF17, TAP1, MRPL44, B2M, FBXO38, WAS, RTL6, SIRPB2, DOK2, TRIM69, NPIPB12, IL2RB, IFI35, BLOC1S1, NBPF15, PIK3CG, MGAT4A, NFKBIE, SLC4A1, BRK1, CD14, APOL4, HSH2D, ANTXR1, PREX1, PEX11B, AARS1, NCF2, P2RY10, RAPGEF6, SELL, GSAP, SMIM14, TET3, GIPC2, EOMES, ARHGAP9, GABARAP, MRPL27, GNG10, CD3D, RABAC1, TMSB4X, CLEC4E, ALG1, ZNF524, N4BP1, STAT4, MPC1, NCKAP1L, DENND4B, RPS19BP1, OAZ1, CDC73, FPR1, SFT2D1, TNFSF13, TGFB1, SPDYE1, LCP1, LIPA, FNDC9, DMXL2, FAM110A, CXorf38, ZFP91, DPYD, NUTM2A, FMNL1, KBTBD8, STK10, SLC14A1, PKIB, JAML, GNPDA1, RUNX3, KCNJ10, ADAP2, SPTA1, IFNGR1, SLC11A2, CARD8, GIMAP1-GIMAP5, BCL2L1, NUDT3, ASB7, GIMAP5, CEACAM3, RHBDD3, LMTK1, CD52, LRRC61, CAP1, GALC, SLC24A4, EPX, PTER, P2RY6, CD300LB, PRKCB, SETX, BBS2, SRGAP2, NDFIP1, DERL2, P2RY12, HAVCR2, GOLGA8J, GOLGA6C, ATXN7, FAM209B, ARHGAP26, ABI3BP, COX14, RNF149, P3R3URF-PIK3R3, MCOLN1, ACVR1, CENPX, RGS1, FCHSD2, SYS1, KEL, KCNJ13, ATAD3A, ZNF444, FGL2, ANKRD44, SESN3, CD163, PSMB10, LPAR5, PECAM1, WBP1L, ZNF428, VPREB3, IL22RA2, SAMD3, CD72, NCOA4, SPDYE2, CELF2, MRPL41, GOLGA8N, FPR3, TLR4, ACOT9, PCNX1, ZNF490, ATF7-NPFF, UQCR11, RNASE6, BCL2L11, FASTK, GLRX, PHOSPHO1, GNAQ, STIMATE-MUSTN1, DENND5A, RASGRP4, BEST1, TMEM268, FANCC, IL16, CALHM2, LTB, TCL1A, CTBS, CXCL5, TNFSF10, ELK4, MAP3K8, PNOC, SLC30A1, WIPF1, DICER1, PIGBOS1, CD247, SNCA, MILR1, IKZF3, THEMIS2, RGS10, FNDC3A, BRWD3, RENBP, TMEM67, PFDN6, PRF1, RHOA, SIT1, LAMTOR3, PYCARD, GNG7, SULF1, RASAL3, TMEM176B, ANGPTL7, NPIPB13, ARMCX3, STK17B, MKS1, VAMP8, FLOT1, EPB41L4A, SPN, CYSLTR1, CMC1, CXCL3, RPL34, TKTL1, SOWAHD, ZNF580, CREG1, ZDHHC17, MTM1, CD8B, FAM8A1, ARLN, CREM, CCL2, PKD2L1, NLRP3, HCST, ZNF771, AKR1E2, ENTREP3, GPR183, TNFRSF10C, CD84, C1orf122, PLA2G2D, GPR34, PIP5K1C, MAP2K3, SGTB, TOR3A, FGR, SELPLG, ARHGDIB, PTGDR, SLA, CR1, AP4M1, TBXA2R, ATP6V0C, NPIPB5, APOL6, APLP2, BTK, NINJ1, DNASE2B, PSTPIP1, BCL2A1, NPL, ZNF33A, POMT1, EMILIN2, IGFLR1, TMBIM4, SLC15A3, CD83, EPB42, TLR6, FASLG, GPRIN3, DOCK4, GIMAP6, IRF4, ABCA1, HEMGN, CLC, OSTM1, CBL, RHOH, GSTO1, NBPF11, WIPI1, CSF2RB, FAM107B, EIF4EBP2, TANK, TMEM250, RAB7B, GCH1, FOXRED1, PPIP5K1, KLRD1, ITGAM, GASK1B, BAK1, YPEL4, TLR8, GOLGA6L4, ATP7A, CXCL8, SLC7A7, TSHZ1, RASSF5, IFIT5, RNF130, DPEP2, RAPGEF1, TAF13, COX4I1, SLC8A1, GAPT, GLE1, INPP4A, CCRL2, MLKL, CD86, NRARP, CSF1R, M1AP, AIF1, TRPS1, KIF26A, SLAMF6, EBI3, GLIPR2, RHOG, CXCL2, TIFAB, NDUFAF8, CLEC4D, GPD1L, EMB, AP1S2, RGS19, OXLD1, ZBTB4, KLHL28, VASP, ERCC4, SIGLEC7, BOLA1, RPL29, VAMP3, SLC17A5, EHD4, JDP2, TUSC2, ARPIN-AP3S2, OSM, VSIR, GLT1D1, LYL1, IL10, P2RX7, CYREN, P2RY8, ZNF575, PYGO2, CXCR3, SERTAD3, TXNIP, ADRB3, SIGLEC5, P2RY11, TWF2, MEOX1, PIM1, FGD2, IRF8, FOXC2, NOD2, GNGT2, TIGIT, ZNF460, GCA, C5AR2, BBS9, EGR2, MS4A1, NFAM1, CD300E, ADGRE2, RPS27L, IFNG, PRR9, ARHGAP11B, IL27RA, EVI2B, JAZF1, TECPR1, PTTG1IP, SMC3, APLNR, ARHGEF6, PTPRCAP, EVI2A, MMP24OS, SRGN, FBXW2, SPDYE2B, CD8A, RUNX1, MMP8, ZFTA, CLEC18A, ASB13, EXTL3, VEGFB, NABP1, KLRC4-KLRK1, FCGR3A, COPE, SEC24A, SLC31A2, ERCC8, PIK3R6, MYPOP, GOLGA8F, TNFRSF1B, ICAM1, TIFA, AGAP4, PTPMT1, CYBB, ADGRG3, SMIM12, IL2RA, UBASH3A, LST1, NBDY, SLC11A1, ZNF234, SPDYE21, PFDN5, FCGR2A, VMA22, SPDYE3, SLC41A2, ARID4A, ADORA3, CDC42EP4, SH2D1A, PTPN11, CMTM2, ATP6V0E1, NPIPA1, CD4, HECA, PAPPA, TBC1D10C, BTN3A3, CLIC2, SCIMP, COTL1, MSTO1, PLEKHB2, EIF1, RAB8B, KCNAB2, TOMM6, TAGAP, ST3GAL6, PHF11, MKNK1, LHFPL6, TMEM52B, RASGEF1B, SLA2, CXCL16, TBC1D3B, EFNB3, MARCHF1, CCDC3, NCF4, TMEM273, PTTG2, ARHGAP15, IKZF1, GCHFR, ADGRE1, FYB1, FLVCR2, GRAP2, GPR65, CD28, LINGO3, TNFRSF9, NBPF9, SIGLEC10, ADAMTS10, FCGRT, ERVK3-1, MRPS14, JAM3, TMEM35B, WASHC4, COA3, CRBN, ZNF236, MS4A7, NAA38, BAX, COQ10B, NATD1, GRINA, HK3, SLC2A3, MICOS10, ARHGAP31, PDE6G, BPI, ARL5B, TNFRSF21, FOXP3, SQOR, PLSCR1, ITSN2, CTSD, ABL1, ITGA11, GYPA, GRAP, MXD1, PLEKHO1, NLGN3, MLC1, CD6, NPIPB2, TSSC4, RBMS1, PIK3CD, MRPL54, RCSD1, BTN2A2, CSF2RA, ITGAX, CXCR4, ADAM19, EFNB1, ASPHD2, TNS1, ITGB7, KCNK13, CRLF2, SERPINB1, MVB12A, SEC24D, LOXHD1, NUPR1, SDCBP2, NLRP12, RASGRP3, IGLL5, WASHC2C, CREBL2, COG5, RMI2, CASP4, C2, ATP6V1B2, ADORA2A, LILRA5, MID1IP1, FNDC3B, TNFSF14, MED7, CCL4, ATF5, TMEM26, ATP6V1F, CD226, IL7R, SLAMF1, MT-ND5, APOBEC3G, MGAM, LAT2, SDS, SYNRG, CRY2, AGO3, RBM27, CD63, MRAS, IL2RG, NHEJ1, TPM4, LSP1, ZMYM4, DPH3, ADISSP, CXCL13, CST7, GOLGA8R, MT-ND4L, CDKL5, TRRAP, TBL1X, FPR2, ITPR2, SCML4, LYN, USP4, HERC3, LY96, ARL6IP5, TRIM21, MED31, GBP4, C19orf25, THEMIS, SLC40A1, MCTP1, DUSP28, FCGR2B, PHACTR1, RNASE1, KIAA0040, IL21R, FBXL15, SHANK3, JAK3, ARHGAP6, CHST15, CSF1, CTSL, DEXI, FAM133B, JAKMIP1, TMED5, RAB27A, TMT1A, RAB11B, BNIP3L, SNX20, LPIN2, GMFG, PTGER2, PLXDC2, CYTH4, LAG3, GK3, TRIAP1, CD80, SPI1, SEPTIN1, GPR15, H4C5, CRTAM, CAMK1, TRADD, DOCK8, IL1B, AAK1, AOAH, RGPD6, MPST, DNAL4, ZNF438, ITGAL, RAB43, B3GALT6, CLN8, FCMR, POMT2, TRPV2, LILRB2, SP140, ATF4, MATK, CPEB4, AGAP9, PTAFR, SGSH, ZNF333, CYBA, MRPS12, KCNK6, MDM4, UQCRQ, RTF2, COPRS, CYRIA, FCGR2C, NCR3, KLRG1, NCF1, DOK3, LRRC37A2
